Paper: PMC6691231
Source: Rummagene, which extracts columns of genes from supplementary tables. Genes are given as human symbols even where the study used another organism, and not in the table's order.

Column: mmr-20-03-2667.nxml--Gene_Name
Caption: induced by the combination of 10% serum and TGFβ, but not by TGFβ alone (**Table II**)  Alterations in gene expression under different conditionsGeneSNAILSLUGMMP2VEGF
Genes (5): GAPDH MMP2 SNAI1 SNAI2 VEGFA
